Paper: PMC12386456
Gene lists read by software from the paper's tables and supplementary files (Rummagene). Names were converted to human gene symbols, whatever the organism studied; row order is not kept.

Column: ijms-26-07898.nxml-Table_1-Gene_Name
Genes (51): ACACA, ACADL, ACADM, ACADS, ACLY, ACOT2, ACSF2, ACSL1, ACSS2, AIFM1, ALDOA, ATP5PF, ATP5PO, COX5A, CPT2, CYCS, DECR1, DHDH, DLD, ECI1, ETFB, FABP5, FAS, G6PD, GPD2, HADHA, HADHB, HK2, HSPA9, IDH3A, LETM1, MCAT, MT-CO2, MTCH2, PCCA, PCCB, PGAM1, PGK1, PHB1, PHB2, PLIN1, PRDX3, PRG4, PYGL, RAB1B, SDHA, THRSP, TKT, UQCRC1, UQCRC2, VDAC1
